Gene lists read by software from the paper's tables and supplementary files (Rummagene). Names were converted to human gene symbols, whatever the organism studied; row order is not kept.

Genes (51): CXCL1, CLDN23, IL17A, IL31, TNFSF4, CLDN8, S100A7, CXCL8, CXCL9, CCL5, IL5, CCL22, CCL13, TNFRSF4, IL23A, FOXP3, IL37, KRT16, CXCL10, CCL17, PI3, IL12B, IL17F, IL15, CCL20, S100A9, IL15RA, IFNG, IL1B, PPL, FLG, CCL18, IL10, IL6, IL2, MMP12, CXCL11, GZMA, IL19, IL13, CCL26, IL34, IL21, S100A8, IL17C, IL36G, CXCL2, CRLF2, S100A12, IL33R, IL22
Column: ALL-81-3599-s001.xlsx-Table_S12_-_Genus-Gene; ALL-81-3599-s001.xlsx-Table_S13_-Species-Gene

Paper: PMC13646857
